Gene lists read by software from the paper's tables and supplementary files (Rummagene). Names were converted to human gene symbols, whatever the organism studied; row order is not kept.

Genes (11): DGUOK FBXL4 MGME1 MPV17 OPA1 POLG POLG2 RRM2B SUCLA2 SUCLG1 TK2
Column: v1.xml-Table_1-Gene

Paper: PMC4146710
